Paper: PMC6888935
Source: Rummagene, which extracts columns of genes from supplementary tables. Genes are given as human symbols even where the study used another organism, and not in the table's order.

Column: 13395_2019_211_MOESM8_ESM.xlsx-Sheet1-Target_gene
Caption: this is the average fold change in mRNA targets observed for multiple miRNAs [37, 3**8**]  Additional file 8: Table S3. TargetScan-predicted miR-1/206 targets that decrease during C2C12 differentiation. Predicted mouse miR-1/206 targets from TargetScan v. 7.2 were crossed with all mRNAs that decreased by 1.3-fold or greater during C2C12 differentiation. This filtered the list of all 896 candidate targets to 354 that were down-regulated at the mRNA level. This is the list that was used for functional clustering gene ontology analysis with the DAVID database. Fold change from D0 to D6 is presented along with MRE scores from TargetScan
Genes (354): HNRNPA3, FAM168B, MPZ, ECM2, PPP4R2, TRA2B, LRRC59, CBX6, FAM168A, GLRA3, AP1S1, TBC1D5, CTBP2, ELOVL6, RAD54L2, SLC35B3, SLC5A3, SH3BGRL3, PAX3, ZIC4, SGIP1, TRHDE, TRIM2, TFE3, MED14, DDX17, CAPRIN1, PTMA, CBX8, MXD4, ARF4, NCOA3, GLYR1, NANP, RSBN1L, HNRNPK, GAK, BAG4, ARL10, ROR1, EML4, CALM2, DDX5, MPZL1, SLC38A2, ANXA2, CPLX2, BTAF1, SEC61A1, SLC25A22, CRISPLD2, MED1, ERMP1, STX6, AP3D1, SNX33, CDK4, ABHD2, NGFR, TENT5C, HSPD1, ATXN7L1, HIC2, SMAP1, HNRNPU, GCLC, UBE2R2, TSPYL4, DNAJC13, FNDC3A, HACE1, GNPTAB, STK35, PXYLP1, PRKCI, RASA1, MYEF2, DONSON, SRSF3, PPP4R3B, SRSF9, WIPF2, CXCR4, SUZ12, PIP4P1, ZMYND8, TWF1, PICALM, ATXN1L, RBM27, NSD3, MTX1, PURB, IPMK, GMFB, UHMK1, SF3B3, DBNL, NT5C2, PHC2, ETS1, GPR85, MYOCD, FANCD2, CRIM1, GPD2, TMSB4X, HMGN3, UBE4A, CHST11, CAMK1D, ZFHX4, ARF3, KDELR2, COIL, SLC29A3, GBX2, PLEKHO2, SRSF1, CDK14, SMARCB1, SLC10A7, ENY2, RCAN3, VGLL4, ALX1, EEF2K, WASF2, NFATC3, ARHGEF18, ANKRD13A, NECAB1, CDK6, PARVA, TCF7L2, GUF1, G3BP2, CAND1, SMARCC1, PEX26, HSP90B1, LIN7C, COL4A3, NRP1, PGD, ELOF1, CFDP1, KIRREL1, BSCL2, TGIF2, WDR48, ANKRD29, SP2, SPRED1, PPIB, CYB5B, DPH1, NAB1, GALNT4, AMOT, SKIC8, BCL11B, ASH2L, DDX3Y, SNX2, FOXD3, SMAD2, FAF2, KALRN, SLC39A10, CHSY1, TRIM27, FOXP1, TMEM72, GUCY1A2, CENPP, ARK2C, TNKS2, TSPAN4, HACD3, MEIS1, DCP2, EIF4E3, FAM107B, SH3BGRL, PIK3C2A, SYT1, KIF2A, NUDT21, ATP6V1A, SMYD4, KCNIP3, ANP32E, HYCC1, MNT, SEC23B, LRRC8A, SFPQ, GJA1, HIVEP3, KANK4, MPP7, HP1BP3, ZZZ3, KRAS, RARB, ANKIB1, ZBTB6, WNK3, MAP4K2, ARCN1, KCNJ15, WDR1, SOX9, KDM5C, RNF150, ENTPD7, SLC44A2, MMD, RNF157, CSF1, SLC35B4, POGK, GPRIN3, AP1G1, HOXB4, ADGRA3, FBXL14, PAX6, HEYL, KHSRP, MAPK3, MAB21L1, EML3, VAT1, NUCLEOLIN, TMX1, NR4A2, SLC25A30, SH3GL1, JARID2, MECOM, MRAS, RRBP1, SYNCRIP, PTGR3, YWHAZ, IPO8, KDM2B, FNBP1L, TAOK3, GTF2B, NDST1, RTN3, SRXN1, NRP2, GNAQ, MYO1E, ARID2, MRTFB, SACK1A, ARHGAP21, PHAX, MEOX2, SDCBP, KCTD10, MARCKS, MIPOL1, CD2AP, CTTNBP2NL, OTUD5, CPSF7, E2F5, CITED2, ARHGAP31, HOXC11, EEIG1, MTMR12, LASP1, RNF213, PNP, CORO1C, ANP32B, ACTB, STK39, ARPC1A, PWWP3B, KDSR, WDR6, GXYLT1, ANXA4, RETREG2, XPO6, ZBTB8A, G2E3, TPM4, BMF, UNC119B, HMGN1, CALM1, HSPE1, RAPGEF2, SNAI2, FUBP3, NAALADL1, G3BP1, SH3PXD2B, ANKRD13C, DHX15, TTPAL, SAFB2, DICER1, ISL2, YWHAQ, NUCKS1, FRS2, CCND1, PHLPP2, TRIM44, SRI, ZMYND11, DIP2A, PAPOLG, LEF1, PDIK1L, NUP50, AXL, FUBP1, CDK9, WDR12, ZFP36L2, SFRP1, AKAP12, POLR3G, THBS1, CNOT1, SOX5, THAP12, NADK, LRATD1, TAGLN2, CCNC, NMT2, PTBP1, ADAR, PHF6, SPATS2L, BLTP3B, SEMA6D, MGAT5, ADAM12, TMEM98, NXT2, NCBP1
